Paper: PMC12328210 (part 1 of 2)
Gene lists read by software from the paper's tables and supplementary files (Rummagene). Names were converted to human gene symbols, whatever the organism studied; row order is not kept.

Column: 41559_2025_2748_MOESM2_ESM.xlsx-Table_S5_Antibodies-Table_S5_Antibodies_used_for_immunohistochemistry
Genes (6): SMOC1, GPC1, HOXA11, KRT7, CYP11A1, TFAP2C

Column: 41559_2025_2748_MOESM2_ESM.xlsx-Table_S6_In_Situ_Probes-Unnamed_1
Genes (8): HAND2, HAND1, SMOC2, FBLN1, IL15, GCM1, KRT18, IL6

Column: 41559_2025_2748_MOESM3_ESM.xlsx-dS1_ESFs-NMF_weights_of_genes_identified_by_cNMF_as_the_top-expressed_gene_expression_program_in_Type_I_stromal_cell_types_across_species
Genes (654): CBX6, RPL12, PNKD, RPL38, CCDC25, LTBP3, KANK2, RPS28, RASL11A, FUZ, C6orf89, SFRP4, SHISA4, SETMAR, IDUA, EFS, QTRT1, FAM162A, VCAM1, FST, NKD2, RPL10, MOXD1, YAE1, METTL18, PELI3, WBP1, RWDD3, ADAMTS1, NDUFA3, LRIG3, EEF1A1, SLC2A10, NOP53, PHF24, TRAPPC1, SUMF2, NENF, IFT43, RND3, LIX1L, ABHD4, TEKT3, SORD, BRF2, EGR1, CAT, PDK2, SSR3, TMEM45A, C8orf76, COMMD6, ARL2, RGN, IFT81, DKKL1, FAM229B, WDR54, IGFBP4, CLEC3B, TIPRL, CDC42EP2, P3H4, ISLR2, RPL22L1, NACA, ILK, SDC2, CYB5R3, FKBP7, CTSK, STK16, FEZ1, CCN2, YPEL4, RHOD, OAF, STX4, JUNB, PRRT1, SMARCD3, CUTA, PEBP1, PIANP, ARL4D, ALKBH2, DUSP15, IGFBP2, C1RL, PCGF2, PEX10, THTPA, TMEM204, EEF1AKMT3, OAT, GPM6B, JUN, SELENBP1, TMEM234, AAMP, COPS4, PQBP1, CLIP3, CCDC80, EFEMP1, SELENOP, UBC, PPM1J, TTYH1, HSPB1, TADA3, PBDC1, DTD2, PNMA1, DHRS7, VSTM2L, MAPK7, MTURN, TBC1D24, COA8, PCDH18, SERPINF1, DNLZ, FXYD6, NFATC4, ERFE, TPRG1L, MAP6, LGALS1, TAF6, NID1, HDGFL2, RNF26, S1PR3, FAM8A1, IFT22, COPZ2, MBIP, RACK1, MORF4L1, ERLEC1, QPCT, CCS, RASD1, CILP, FHL1, PCDHB2, TOMM5, PCYOX1, LRPAP1, CUEDC2, CNPY4, C1orf216, RPS8, TMEM220, DCHS1, CDC42EP1, C1S, GLO1, COQ3, RWDD2B, TNXB, FZD1, LRRC73, KLF9, RPL37A, DOK4, EFEMP2, NFIX, ASPN, PLPPR2, DECR2, SLC39A13, GASK1A, FSTL1, MCUR1, BACE1, GLT8D1, ZDHHC3, STBD1, EMP1, MPG, ABCB6, KLK8, GLB1L, NR2F1, KCTD15, TTLL1, PPP2R1A, ARL3, RAB9A, DNAJB5, CCDC90B, VAT1, SFRP1, GUSB, PCGF1, COL6A1, ZFPL1, CAMK1, AAMDC, ZDHHC9, STOM, TXNDC5, CPXM1, NUDT12, COPS9, IKBIP, IFTAP, DBN1, ADSL, PFN2, LARP6, CHGB, EFNB3, TENT5B, ARL6IP5, TIMM9, DPYSL2, CETN3, BAG5, MACROH2A2, HOMER3, TMEM9, FGF7, PKDCC, PTK7, MCHR1, WIZ, NOAZFP, DVL2, NTNG2, MRPL2, THPO, TRMT5, CPT1C, PTGFRN, AP4M1, POMGNT2, NNMT, KBTBD7, FBLN5, MANBAL, GSN, B9D2, TPBG, GSTK1, SALL2, CSRP1, LTBP4, FBL, ANXA7, DRGX, EFHD1, CCDC87, LRP1, CYBRD1, METRN, GASK1B, TBC1D17, C5orf15, TCTN3, C16orf90, RGMA, SERPINH1, HTRA3, AXL, LAPTM4A, PROCR, MMGT1, MTDH, ADAMTSL5, SGCB, PMP22, DYNLRB2, COX11, GPR162, GSPT2, SNAI2, ETV2, COMMD3, TSKU, ECI2, CDK2AP1, MAMSTR, THBS3, NAALAD2, RFNG, KLF15, XPNPEP2, CHPF, ACVRL1, AOC3, POMGNT1, COX7A1, SOCS3, SHC1, TMEM47, CNRIP1, PARL, AKNAD1, RPL32, SHISA3, HOXA11, TMEM100, EI24, IGBP1, FAM180A, PRDX4, SHARPIN, PLPP1, NFKBIL1, ZFP36L1, SHFL, TSEN34, ATL1, ITPKA, DDR2, URM1, CFAP206, YBX3, RWDD1, GPRC5B, FZD2, NKAPD1, TAGLN, CKAP4, GPR153, TPM2, FAM114A1, RPL29, CNTNAP1, TSPAN31, KARS1, FAM216A, C4A, UBXN6, C6orf120, STMN2, SRP14, KCNE4, NYNRIN, RNH1, MASP1, HDAC11, PRRT3, AEBP1, RIDA, ACOX2, PEX11B, PES1, CRAT, C1R, DCN, KLHDC9, ACTR1B, HOXD8, LIAT1, MAP1LC3A, CERCAM, ARMC10, TRAF7, SIX5, CCN1, CALCOCO2, C17orf58, RPL31, ASPA, SAMD11, FKBP14, GPX8, BORCS7, CEP19, SRPRA, TUB, CLTB, ABITRAM, SCARA5, CTDSP2, CYB5A, L3HYPDH, DNPH1, CDKN2C, VIM, TCEA2, KLHDC8B, ACTA2, COX6C, UAP1, SOD3, USP11, PTN, RDH10, SMO, CEP15, HPCA, CAPNS1, ISLR, ACAD8, HDDC2, SLC27A5, PIGP, TMEM200B, CFAP298, CIBAR1, SLC35B2, GLIS2, LMNA, DCTN6, LRFN4, AK1, TSPAN3, PHPT1, ACY1, TPM1, ACOT9, RRAS, SIGMAR1, RPL30, COPS7A, TPM4, EEF2, SCARA3, FITM2, PRRX1, PI15, NT5C, ZYX, NAXE, EMX2, CIB2, MRGPRF, TGM2, TNFRSF12A, NDRG4, IMPDH2, SELENON, SPATA20, PRSS23, FBLN1, MAPK8IP1, RAMP2, SP5, LZTFL1, C3orf18, ALDH1A2, NFIC, CNN3, KDELR3, TXNIP, ARV1, SORBS3, SAT2, ABHD16A, CFL2, MORN2, RPS2, POLR3GL, CALHM2, ANKRD13B, GPATCH4, OLFML2B, RPP40, METTL26, ANKRD34A, CCDC106, ITPRIPL2, SLC45A1, RFT1, OLFML1, SERPING1, TMEM198, THNSL2, KLF3, CER1, ACLY, RBIS, CAVIN1, PI16, CNOT12, C11orf24, TNNC2, ELOB, QDPR, CTTN, CMBL, EMILIN1, PEA15, FAM174A, RPS24, C12orf57, CREB3, IGFBP5, CALHM5, SMIM14, FAM171A2, NTHL1, UBXN8, MMP14, RPL13A, SCP2, MSI1, VEGFB, GPX7, MEX3B, IGFBP7, PRKRA, GNG10, SMIM7, F10, PLS3, SAYSD1, UROS, CA11, CBR1, VPS37D, TNFRSF1A, GINM1, LZTS2, LRRC17, MTERF2, MRPL24, DPCD, TMEM161A, OGN, TSPAN4, P3H1, PINLYP, ZNF580, CCDC127, TMEM237, RING1, REM1, FHL3, LMAN1, TMEM129, KNOP1, AASDHPPT, CPE, RPL37, TPPP3, RPS27, RPS15A, LRP10, POLR3H, PTX3, SPON2, LIPT1, CD302, SLC16A8, AIDA, EXOSC7, COXFA4, SLC22A17, STARD5, THOC6, LMCD1, PSD, MPST, PLXDC1, SNAPC2, RPL10A, PDLIM7, RPL35A, B3GNT9, FKBP10, NME5, PDGFRB, IFT57, CYB5R2, C7orf25, FAIM, IL13RA2, TMEM37, ESD, LAMP2, TMEM115, IGF1, PHETA2, CLEC11A, HAPLN4, GYPC, TRIP10, CDK5, ANGPTL2, R3HCC1, ALDH6A1, NRXN2, CRTAP, ZNF639, VANGL2, LLGL1, STT3A, CFAP36, GAMT, ALKBH4, RAB34, RPL34, MAP1B, DAPK3, KRTCAP2, PAMR1, RPS4X, KRT10, HADH, VWC2, CTSF, ARF5, PPIC, MUL1, ADH5, TMEM98, ANKRD35, BAG3, AK3, LGI4, BAD, CALU, ISOC1, LMO4, FAXDC2, MAP1A, PEX12, SLC27A3, BCKDK, TMEM43, ZBTB47, HSPA12A, PEMT, MYL9, HAAO, PHYH, TMEM42, CRISPLD2, ALG5, STRA6, MEDAG, RPL5, TMEM35A, RGMB, TMEM205, IFT52, FANCF, BBS10, RPL39, SCN2B, PDGFRA, BCL7C, SPARC, ZNF32, PLSCR3, TRMT61A, OBSL1, IFT46

Column: 41559_2025_2748_MOESM3_ESM.xlsx-dS2_Predecidual-NMF_weights_of_genes_identified_by_cNMF_as_the_top-expressed_gene_expression_program_in_Type_II_stromal_cell_types_across_species
Genes (1653): MTREX, SEC24B, HSD17B4, PLD1, SMAD2, PPFIA1, MCC, PTPRA, IFT88, CUL3, ZFYVE28, EVI5L, PRPF3, PTEN, RASA3, BDKRB2, HUWE1, ARID5B, TTLL11, TRIP12, KDM2A, CTTN, ARSG, KDM1A, SRPK2, ME1, KPNA1, COL4A3, RAB11FIP3, CCDC191, ZNF462, DDX17, F3, HIBCH, PLPP3, WDFY1, PREPL, UBE3D, DNAJC13, PTCD3, TAB2, GGCX, LZTR1, VPS41, KCNH8, PKN2, PUM2, PARP6, ZKSCAN5, RIPOR3, EP400, TANC1, TRAF3IP2, ERO1A, USP25, C11orf96, ATP2A2, MTUS1, GOLGB1, FBXW8, DIPK2A, KLF9, SND1, KIF13A, EPM2AIP1, KIF1C, DNAJC10, MAGT1, MYO6, PPM1L, TMEM87B, RNF41, EBF1, CERS6, SEMA3A, MIPEP, ZNF618, SLC35E2B, SH3BP4, SH3PXD2A, TSHZ3, PPP2R5E, ZFP91, CNTN4, TRPC4AP, NOL10, CHIC2, BDP1, WNK3, CHD8, VPS16, RNF145, TRMT13, FAM124A, TUT4, LANCL2, JMJD1C, FBXO11, FARP1, LEPROT, MTHFD1L, SNX13, TDRD7, AZGP1, ANKRD13C, PBRM1, SNX27, SNX4, RGS17, TENT4A, XRN1, MOSMO, ATXN1, VPS53, CCNT2, ZNF623, LUC7L, TBCEL, LRP1, SEL1L, ABCB10, ARHGEF7, MAML2, ZFAND3, MAPK8, LMTK2, MTMR3, AASS, PRRX1, ACVR2A, GLI2, TCF7L2, APBA2, RAP1GDS1, SLC30A9, DLG5, SH3BP5L, EIF4G3, POU6F1, DDX10, RARS2, TXNDC11, TTC27, ATP13A3, INTS6, YLPM1, PROS1, ZNF704, ABHD5, AKAP12, TLN2, C1S, PMM2, STON1, RAD23B, RSPO1, ZBTB40, ADD1, UBR1, LRCH3, ZCCHC14, CAMSAP2, TMEM67, UGGT1, DROSHA, LCOR, NBEAL1, TMEM135, SREK1, KCNJ13, CD276, COG7, RNF146, YEATS2, HEATR1, SRSF12, INPP4B, TRIT1, MYOF, ANKRD11, PTPRM, OSBP, TBC1D5, WT1, SMYD3, DENND5B, PPP1R21, DIS3L2, SBF2, SEMA5A, RAI1, BPNT2, RXFP1, TBX2, ECPAS, E2F6, LAMC1, SUPT3H, CEP85L, DHX9, NDRG1, GUF1, CCDC73, STAM2, SLCO5A1, SOCS6, MMP14, TMEM184C, USP22, TTLL7, ETNK1, CEP112, SNX33, KLHL15, GPSM1, CDIP1, HSP90B1, ZCCHC24, CUX1, TP53BP2, ZSCAN20, TEX2, GNAI1, POT1, MYO16, ATXN7, WDPCP, WDSUB1, PRUNE2, KCNK16, EP300, NUDT12, ATG7, MAP3K4, GIGYF1, DPY19L3, XRCC4, EGFR, FBXO42, ACSL1, BRD1, NOC3L, PTPN9, MAP3K2, SLC25A27, PIGG, CRACD, QTRT2, NPHP4, WARS2, IGF1R, SHROOM2, STX16, ADAMTS2, PPP6R3, OBSL1, SEC24C, CNOT1, BCAT1, TRANK1, KPNA6, ZMYM4, PTPRS, COPG1, WDR48, LIG4, EIF2AK4, FAM151B, RFX7, SMOX, FASTKD2, TMX3, COLGALT1, ZEB1, DTNA, MBNL2, DCUN1D2, USP35, PACS2, MORC2, SPATS2, CACNA1D, TXLNA, RSRC1, KMT2A, IL15, TBCK, EDNRA, VPS37A, POLR1B, ABCB7, UPF1, ALG13, USO1, PIGN, LPGAT1, PTCH1, SUGCT, FBXO31, AFAP1, USP24, FSHR, VPS8, SH3PXD2B, DZANK1, KCTD9, C13orf46, PLAA, ZZZ3, RAB3GAP2, NF2, USP6NL, PC, GABPB1, AKAP11, ALMS1, RINT1, SULF2, SPTLC2, PSME4, PHLDB2, CNOT6, DNAH14, HOXD4, INSIG2, STK11IP, USP31, ZNF438, BRPF3, TNFRSF11B, ARHGEF17, TBC1D4, WDR11, B9D1, PKP4, RRN3, GTF3C4, CDC73, DTX4, PPP2R2A, SLC30A4, WDR75, DDX39B, MINDY3, GPR153, PHLPP2, GLS, GCN1, ABL2, GRIK2, WDR36, UBAP2L, FBXO38, SLC6A8, INSR, TLE4, CTDSP2, RNF152, NCBP1, STAM, PIAS2, IARS1, RMDN2, GLG1, ARID1B, GBE1, TTC23, ZBTB35, IKBIP, RBM12B, POP1, WRNIP1, RNF216, IFT81, COL6A3, CTTNBP2NL, IP6K1, ELP2, XPNPEP1, ZFC3H1, PEX6, FGGY, RALGAPA1, ELP3, FOXP2, RRBP1, TASOR, SYTL4, ST3GAL3, ST7L, SLC49A4, AVIL, OGA, ATG2B, FYN, SEC23A, AGFG2, GPR107, DMXL1, NPHS2, MAP4K5, ASXL3, WDR41, ANKRD28, PHLDB1, HOMER1, ALDH3A2, ESR1, KPNA3, UPRT, DPY19L1, TJP1, MTMR9, AGTPBP1, AOX1, LONRF3, AMFR, USP46, CENPP, ZSWIM8, SOCS5, CDK20, DZIP1L, PRKCA, CRAMP1, PARN, JAZF1, TSPAN14, RPS6KC1, IFT80, TMC3, CUL4A, RPGRIP1L, AMMECR1L, EPC2, SBK2, CRTC1, LOXL3, HMBOX1, KCTD13, THSD7A, PID1, EHBP1, ROBO2, MYO9A, FAM168A, CHPF, CHSY1, ADGRB3, SYT9, CASK, PTPN23, AUH, LANCL1, ABHD17C, ANTXR1, TEAD1, SORCS1, ZFYVE26, USP15, RNF144A, COLQ, TBC1D2, HIF1A, SPATS2L, RIC8B, ATP9B, CAMKMT, DPH6, COL5A2, NRXN2, EWSR1, CNOT12, TRAF6, LRRIQ3, TBCE, PCYT1A, KIF16B, CNTN1, CALD1, INHA, KIDINS220, FAT4, TBC1D9B, PUS7, PHF20L1, GBF1, TNFRSF21, TASP1, ALS2, SMG6, FRYL, AKAP9, NFE2L1, EHMT1, SERPIND1, AREL1, FTO, SLC4A1AP, EDC4, PRDM4, CNTNAP1, RUFY2, CCSER2, MAP3K20, LRPPRC, TRA2A, CUBN, TNS1, SNED1, EVC2, HLCS, SRC, ZNF653, BMPR1A, MKLN1, UBTD2, UBE4B, MAP3K7, SEC24D, SIL1, SPTBN1, TTC19, SLC9B2, UBR4, SEH1L, NIPAL2, PDZD8, HBS1L, STARD13, ARID2, ATP7A, ATG14, ZMIZ1, ANKRD10, PITRM1, TYRO3, RIC1, BAMBI, MIMS1, TECPR2, MUSK, ATAD2, PDGFD, PSD2, AHCTF1, TIA1, SFMBT2, GASK1A, RNF169, SATB2, PDZD2, MTMR6, SSH1, PCGF5, ZNF532, AFG2A, ZDHHC9, FNDC3B, FAM13B, B3GALNT2, SLAIN2, CPXM1, GCFC2, GGT7, ZNF606, PARVA, SALL1, GLIS2, RCBTB1, C1R, LDB1, SRBD1, LRRC9, PPIP5K2, SGCB, EIF4G1, PRKAR2A, UIMC1, TMEM120B, LOX, FLCN, EPC1, MIPOL1, NRG2, C14orf132, MTOR, TPST1, CAMKK1, STAG1, LAMB2, TMEM131, CERK, FAM222B, BBS1, LGALS8, USP7, QSER1, NAA25, NUP58, GATAD2A, ARHGAP28, DHX40, DISP1, C4A, RUSF1, PYGO1, ZMYND11, DYRK1A, USPL1, SLC7A6, TRAPPC8, UBE2Z, FNIP1, BAZ2B, ANKRD17, IPPK, TMEM132B, VGLL4, TSC1, PDS5A, BCL9L, GPR161, RBPMS, SEC23IP, PAFAH1B2, SESTD1, BBS9, PCF11, MAPK7, ZNF512, SNX29, USP47, PKNOX1, CHST11, FBXO32, DMTF1, IL15RA, SHLD2, POGZ, METAP1D, PROZ, KATNAL1, GFPT1, WAC, ALKBH1, DDR2, DRAM1, KLHL11, L3HYPDH, ATP11B, ELOVL6, TOM1L2, DNAJC27, WDR82, DDX50, SMG7, RGS12, TRPC1, ESRRB, USP34, NSUN3, KBTBD2, SHPRH, MACROH2A2, MAP2K5, TEP1, DYNC1H1, KLHL28, LRP12, ROR2, P3H1, RPRD1A, QSOX2, IL13RA1, ZBTB8A, CDC42BPA, CPSF6, SLC38A2, TBC1D23, PPP4R3B, NSMAF, KDM4B, POLR3A, CTBP2, UPF3A, WRN, SOX13, ASCC3, CDK14, BTAF1, GPATCH2, KIAA0319L, FAM135A, ATP2B4, DOCK4, NKD2, ZBTB47, ANKS3, PPARA, FLRT2, RALGAPB, ANKIB1, ZNF143, WDFY2, DCBLD1, UBP1, CNOT2, ADCY3, EPRS1, RNASEL, KIAA1549, FER, LMAN1, ROBO1, UBN2, ARFGEF1, LRIG1, PIK3C3, GALNT11, PRRG1, DOP1A, SLX4, HK2, IFT122, XPC, UACA, NAF1, COL4A5, ADAMTS4, ZNF410, ABCD3, EXOC6B, PHF10, TMED8, UGGT2, MIER3, ARB2A, MDFIC, CLIP3, HMGXB3, MED27, TUB, ADD3, PARP4, MAMLD1, MEX3C, HERC3, PCDHB2, TULP4, SLC24A3, DYNC1LI1, KLHDC1, LARP1, TAF4, PCSK9, ADAMTS9, RNF103, HS1BP3, NIPBL, DRC9, UBXN7, ABCB6, STK35, PRDM15, IPO9, PTPRZ1, OSMR, RNGTT, STRIP1, PTGIR, BBS2, DAZAP1, MAPK10, SH2D4B, EPM2A, SLC26A11, ANKRD50, FBXL19, NCOA6, KSR1, DIDO1, VTI1A, ZCCHC17, DCAF10, DEPDC5, PLEKHA8, RABEP1, UBE3C, WDFY3, COPA, RNF13, PKD2, BRD10, GPR173, SPTLC1, COX10, DSTYK, VPS33B, ASAP1, HERC2, BRSK2, STXBP5, EPG5, TARDBP, PLOD3, INTS9, MYCBP2, ASAP2, OSBPL10, LTBP2, WDR19, KANK1, BACE1, RUFY3, KLC1, KAT6A, PRKD1, EEA1, ATAD2B, KIAA0825, NEK9, CDH11, LAMA4, BTBD7, RPH3AL, SLC25A24, ABI2, SMARCC1, UTP20, ACYP2, CLOCK, APLP2, FOXO1, CALU, MRTFA, RAB3GAP1, WASHC4, PTPN11, TLK2, MTMR2, COMMD10, CFAP221, FIG4, UPF2, DZIP1, RCC1, ZNF407, CLCN5, MLLT3, MMP17, NLK, MYO1B, WAPL, WWOX, ZBTB4, ITCH, C1orf198, CEP350, RAI14, OGFOD1, ELMOD2, FBXW7, LOXL2, DAGLB, ZBTB38, WDR43, GTF2H1, CDKAL1, SVIL, TCFL5, CRPPA, RYK, BIRC6, DAAM1, MAPKAP1, WDR35, HIVEP2, THOC2, MAGI3, WNK4, IL1R1, SFSWAP, TRMT11, UBA5, CLASP1, GLB1L, PTBP2, SPIRE1, MICU2, SNX14, EXOC5, MICU3, ADGRD1, USP38, CLMP, FBXL4, LHCGR, RANBP10, GAREM1, MMP16, TSPAN5, ZHX3, ZDHHC7, SPPL3, TSHZ1, KAZN, DACT1, USP12, MID2, POLK, FRMD3, SLC7A2, SLC25A21, CDC42BPB, NPEPPS, PREP, TANK, VMP1, TMEM47, CACNA1C, ADAMTS5, SKI, MPDZ, SMG1, RIMS1, CNKSR2, ARL13B, AXL, BRD9, HSPA12A, STK24, ST3GAL2, WIZ, PHC2, HDX, LARS2, AP1G1, HDAC4, PHACTR4, MAGI1, AP3B1, PIK3CA, SCYL3, SOX5, MARCHF7, COL6A1, KATNIP, LRSAM1, LDLRAD3, HIPK3, COG2, VPS54, SLC9B1, KAT6B, ELP1, TOGARAM1, CAMK2D, ARHGEF12, H6PD, RBMS1, ICE1, SLC20A2, ZKSCAN1, MCFD2, GJA1, KLHL26, TP53BP1, ABCC4, SNX9, SCAF4, ADGRA3, ZNF275, DYNC2H1, NRF1, MAPK14, ACACB, GATD1, SPAG9, RSPRY1, TMEM43, CORO2B, TTC28, ERCC6L2, ACAP2, PI4KA, OTUD7A, GRAMD2B, SETD7, TCERG1, OSBPL5, TM9SF4, KIFAP3, PXDN, MFN1, MED14, ARHGAP21, ZNF609, AR, ZFYVE16, ADAMTS15, MEF2A, TASOR2, RFX3, EMILIN1, BTBD3, IKZF4, TYW1, HEATR6, TFE3, ZC3H7B, IMMP2L, LRRC15, DCTN4, SS18, HSD17B3, AP2B1, TSHZ2, SLC33A1, GLRB, EPB41L2, ZNF236, AUTS2, DCPH1, KALRN, NINL, TMEM198, AKAIN1, TRAK2, ULK2, CUL7, SH3RF3, TBX3, PTPN13, RHOQ, BCAS3, EDEM3, HELZ, PANK3, ARID4B, SLC9A1, BABAM2, FBXL3, CDR2L, FADS1, PRR14L, VPS18, RBM33, ACAD11, PPP3CC, TNPO3, MON2, ACIN1, ALX3, ELMOD1, DOCK1, TSPAN9, LIAT1, FRA10AC1, MITF, EXT1, SNCAIP, NDP, CREB3L2, ITGB8, SAMD8, DCLK2, RORB, CHD9, EXT2, NFX1, ITGB5, IFT140, FAF2, HOXA4, CERT1, ZC3H7A, CACNA1B, ST8SIA2, HOXD10, VEZT, KDM7A, POLR1A, YTHDF3, PDGFRA, ALPK1, AIDA, FGF2, NHS, PSD3, EFCAB6, RPRD1B, CCNY, PGGT1B, TRAM2, ZFR, TXNDC5, ATRX, SLC9D1, LZTS3, FAM199X, SLC38A10, ADCY9, ATRN, RC3H1, ATF2, PAFAH1B1, EGLN1, DENND1A, GOLIM4, GPATCH8, WNK1, PLEKHA5, ATR, RBM15, TMEM45A, HCFC2, GNA11, LRRC19, SRFBP1, PRR16, FBH1, SORBS3, CNOT4, MOB3B, MARCHF8, NCAM2, TRAFD1, PLCL1, TPCN2, SDC2, NFAT5, ZC4H2, SCAF8, YTHDC2, ERLIN2, IREB2, FARSB, CHPF2, NFXL1, PPP2R2D, CCDC40, NFATC4, RGS22, UNG, COP1, YWHAG, IQCK, C1QTNF6, NRDE2, DCUN1D4, CHKA, BMP1, C19orf44, CYP20A1, FOXK2, TNRC6C, HECTD1, INSRR, PIGU, OGT, NBEA, MED13L, MOSPD1, SYT1, HINT3, EYA3, HTR2B, SETD2, ERC1, ABCA5, CACNB1, SMURF1, TPP1, GOLM2, AP1AR, ZNF711, TECTA, SLC36A4, ARMC9, SLC39A9, KLF15, BTRC, PCNX1, NME7, TANC2, DOK6, ZNF746, PRMT2IP, UEVLD, NDUFAF2, IKBKB, GIGYF2, LRRC40, BACH1, CPLANE1, MBD5, PDCD6IP, INVS, SMARCAD1, MPRIP, ABL1, TCF20, UBR5, MACROD2, VEZF1, USP54, NAB2, PHTF1, ZFYVE1, SPECC1L, FAM193B, ROCK2, BMPER, NCOA7, APLF, HSPA13, NUDCD3, XPO4, ARHGAP23, USP14, COL5A1, PDE8A, PLA2R1, PRTG, MATR3, TNRC6A, MEIS1, ZNF346, HTR2C, RAB31, LHFPL6, PCSK5, NFE2L2, ZC3H12C, VPS13C, GGT5, TRDMT1, LDAH, UBE2R2, MLH3, TTC12, TCF12, PLPPR2, KANK2, PDZRN3, DYNC1LI2, KLF7, COG5, DDHD1, PTPRU, WDR47, ZDHHC14, NAT10, OLA1, KIF7, NIM1K, ALDH1A2, VPS13B, CLPB, SF3B3, CLTC, TWSG1, ATRNL1, MMS19, CDC16, ANKRD13B, CLCN6, CTSB, FBN1, AGAP3, HERC4, CHCHD3, EPGN, GPATCH2L, CACNA2D1, PUM1, DENND6A, FGD1, STXBP4, ZBTB1, CRYBG3, PRP4K, MBOAT2, PTPRD, QKI, GHR, DPYSL2, EML1, UBE2K, RDH10, PRDM1, CAPN7, NAXD, BICD2, CHM, QTMAN, PHF21B, NPR2, RTN4, CDK8, PPFIA4, SUFU, PCCA, TBC1D19, LARP4, MAP4, PBX1, SPATA7, SV2C, CILP, TERB1, SNAPC3, SLC4A3, NUDCD1, VCAN, ZNF148, CABCOCO1, WDR37, KIF3B, FAM120A, SDC3, IPO5, NADK, WNT5B, LNPK, FAM110B, C6orf62, TTC3, CPEB4, PATL1, COL27A1, KREMEN1, CHD6, MED15, ITPRIPL2, AHDC1, SLC10A7, CYB5R4, KLHL7, ZC3H14, C2CD5, GNL2, CYBRD1, CORO2A, PRMT3, LPAR1, CEP76, RIN2, KIAA1328, DYM, HR, LRRC49, KPNA4, PRDM10, PRRC1, NPHP3, RGMB, MCM3AP, MIB1, DCTN1, TMEM214, GABBR1, MDN1, CHIC1, MTFR1, ORC3, CLCC1, FAM120B, ASXL1, IFT74, CAPRIN1, LSS, ARL6, SLC38A7, FERRY3, ATXN10, COL15A1, DIPK1A, CDK12, PDGFRL, STRADA, MED13, GTF3C1, PRDM2, ZNF638, VPS50, PLXNA3, ZSCAN2, MAN2A1, RB1CC1, DCBLD2, C1QTNF1, GAL3ST2, RB1, MED1, NUMB, ADAMTS13, SLC71A2, CSTF3, SLK, ARSJ, USP3, GAPVD1, OPA1, KLHL27, SARM1, TAOK1, ABCC5, SCMH1, ASPHD1, TET1, PRLR, WDR70, ADAM10, DDX42, ZBTB26, WDR44, UBE3A, RBM39, CHST1, INO80, ARNT2, RAF1, TRIO, KLHL29, ZBTB17, DNM3, AHCYL1, FUBP3, MAST2, FBLN1, VPS13D, TAF2, THADA, PAM, ENPP1, NEK1, ITSN1, FBXW4, MTBP, WDR4, ODF2L, PRKCI, ETFDH, SLC37A3, GTF2IRD1, TRIM23, URB1, NUMBL, RADIL, ASXL2, DHTKD1, ZCCHC7, TMTC1, VPS13A, CLEC2L, DARS1, SNX30, MED26, HOOK3, ARHGEF10, DCAF8, RFTN2, IBTK, POFUT1, KIAA0513, PCMTD2, GAN, GOLGA3, BCO2, SUSD5, FAM193A, LRRK1, NPLOC4, PARP11, WASF1, CSNK1G1, PAPSS2, SENP5, SCFD1, PSMD1, RHBDD1, ANKLE2, PDS5B, DCHS1, CLSTN1, FBXO7, EMC1, ZMIZ2, BTBD9, DNM1L, SMO, SEC16A, GRPR, DICER1, HS2ST1, PHIP, MAU2, STT3A, EFNA5, FBXW11, PAN3, CLEC16A, ANAPC7, AVEN, MARK3, CFAP61, TULP3, UBE2E3, RERE, TDRD5, ITPR2, TNKS, AXDND1, PHF21A, ADAMTS12, ETAA1, LRAT, BPTF, PCNX4, RAD52, WDR25, SMC5, ZNF277, VKORC1L1, ALDH8A1, METTL8, CTIF, PKDCC, KANSL1L, ZSCAN29, SLC26A8, TMEM263, CDC42EP4, PRKAA1, CTTNBP2, PRSS38, PLXNB2, NDST1, CHST2, SCFD2, KIF1B, APP, COL4A2, IDE, NID1, SEMA3C, TRAPPC12, ADAM33, PBX3, KDM4A, HIPK2, TMEM232, DIP2C, PTK7, RELCH, GRIA4, PRICKLE2, FAP, FAM171A1, RPTOR, TTC7A, TBC1D16, SUPV3L1, NCOA1, MECP2, CAB39L, ATP2C1, ZBTB8B, STK36, APC, LMLN, MRC2, FAR1, FSD1L, G2E3, NEO1, TMEM26, KHNYN, SENP6, RSPH3, SLC35D4, GOLPH3, ADAM9, SYNGAP1, LARGE1, COG6, AKAP13, NAA15, ZNF644, NEK10, CANX, SUGP2, MTX3, CDON, ADCY2, FAM78B, PTK2, VASH1, NCKAP1, SIMC1, URGCP, STK38, TCF4, NACC2, CHD4, PPM1A, CMSS1, ARHGAP20, NCOA5, CELF1, SLC36A1, SIPA1L2, ANO10, ATOH8, MBTPS2, VPS35L, FRS2, LRIG2, SLC35D1, LRFN4, RIOK3, FANCC, ODR4, ARHGEF11, PLEKHH2, ACOT9, SEC31A, PDGFRB, IQCM, NCAPD3, CLIP2, HECTD4, STRN3, NSMCE2, MTR, UBE2O, MICU1, FAM168B, N4BP2L2, CHERP, AOPEP, KMT5B, PRKACB, NR2C2, FOSL2, ATG5, TMEM181, FERMT2, CHFR, SLC2A10, CAV3

Column: 41559_2025_2748_MOESM3_ESM.xlsx-dS3_Endocrine_Decidua-NMF_weights_of_genes_identified_by_cNMF_as_the_top-expressed_gene_expression_program_in_Type_III_stromal_cell_types_across_species
Genes (141): LIMS2, SRPRA, PBXIP1, HERPUD1, ZDHHC24, GABARAPL1, PFN2, AEBP1, WLS, LOX, KIAA1191, IL13RA2, GJA1, HEXA, RIOK3, CSTB, LRP1, AXL, LMAN1, DTNA, YKT6, ZMYND12, GGCX, INSIG2, RAI2, RORB, CEP15, LAMTOR5, SERP1, DNAJB9, CCPG1, BLCAP, OSMR, PRUNE2, CERK, COPS9, TSPAN31, SSR3, PPFIA1, ERO1A, ZCCHC24, PLIN2, NCSTN, SLC6A8, PRLR, MMGT1, AIFM2, SLC35C1, FITM2, DNAJC3, ZMPSTE24, MAP1LC3B, TMED10, RNF25, CIMIP6, TPRG1L, BNIP3, FADS3, TMEM167B, CLMP, SMIM14, MSANTD4, ROCK2, TRAM1, HSPA13, TUSC2, LRP10, SLC3A2, HOXD8, SPTLC2, TMEM59, PDGFRA, PTTG1IP, PLPP3, HAND2, HTRA1, CKAP4, TBX3, LARP6, SLC7A8, TEF, CHPF, PERM1, ANTXR1, CRTAP, ZBTB43, CREBL2, C1QTNF1, ERLEC1, MOCS2, FOSL2, RAP1B, HS1BP3, TMEM50A, SEC62, SALL1, PRKAR1A, PRDM1, CTBS, EIF1, HSPA5, PRL, MAP1LC3A, SCP2, EDNRA, ZBTB38, TMBIM6, IP6K3, SEC61G, HAX1, ARPC1A, YIPF6, ABHD5, MINDY4, GOSR2, BABAM2, MTHFS, ELOB, SLC10A3, PPP1R11, FADS2, TOLLIP, NUMBL, HTR2A, MBTPS2, ADM, RER1, H6PD, SGK1, BTBD3, DNASE1L1, CHPF2, TMED4, SELENOK, BRF2, RHOQ, NAGLU, KHDRBS3, NOL3, FICD, CCDC47

Column: 41559_2025_2748_MOESM4_ESM.xlsx-Cell_Class_Signaling_MP_1-1-Unnamed_1
Genes (339): NTRK3, PLXNB3, GRIK3, LILRB4, MCAM, PTH1R, KLRK1, CMKLR2, HRH2, ADORA2A, CD80, IGFBP3, TYRO3, TNFRSF10A, ROBO2, CYSLTR1, CNR1, CCRL2, PTPRC, TMEM219, ATP2B4, CD74, GJA5, SUSD2, ADGRA2, ADGRL1, APOBR, KIR2DL1, S1PR2, ACKR4, ROR2, GRM6, DSC3, CD2, VIPR2, GRIA4, IGFBP2, PTGER4, NCAM1, F2R, LGR4, NRCAM, NOTCH3, TNFRSF25, IGF2R, EPHB2, GRPR, KIT, CD46, IGFBP6, STRA6, CD226, FRZB, VASN, L1CAM, HTR2B, LTBR, SCARA5, CDH1, MRC1, ADGRE5, CDH2, CR2, NCR3, CLEC4M, ADGRE2, TNFRSF12A, JAM3, EPHA2, GABBR1, EPB41L1, GHR, FCER2, CTLA4, EPHB4, SLC1A5, JAML, ATP6AP2, ACKR2, PPARG, CCR5, LILRB2, GRM8, MET, CD40, AGTR2, MC1R, CD4, IL6R, THBD, PLXND1, SELP, SFRP1, DAG1, DPP4, NECTIN4, UNC5B, GRIA1, NUCLEOLIN, CHRNA7, CCR3, AR, CCR4, NRXN3, TNFRSF21, PGR, HAVCR2, EPHA3, LTB4R, BMPR1A, CSF1R, CADM1, EPHB3, SIRPG, NTRK2, PAQR6, BDKRB2, TYROBP, CDH5, PRLR, EDNRB, ADRB2, KISS1R, TNFRSF8, IGFBP4, TBXA2R, CDHR2, NR1H2, PDGFRB, P4HB, IFNGR1, TNFRSF10B, RXFP1, CD244, CXCR3, NRXN2, CD96, FLT3, CMKLR1, PVR, CEACAM8, TNFRSF1A, OPRM1, TFRC, PLAUR, NPY1R, DSCAM, TNFRSF14, PTGER2, F2RL3, EPHA4, PIGR, LEPR, GRIK2, SFRP4, SORT1, CXCR6, XCR1, CCR7, EPHA1, TACR1, SIGLEC10, ADGRL3, CXCR1, ALK, PLXNB2, GJC1, FLT1, PTGIR, VSIR, APLNR, IL1RAPL1, GRM5, CX3CR1, ADGRB1, TIGIT, GRIA3, CHL1, NECTIN3, NRP2, HRH1, BSG, NRXN1, FAS, EPHA7, RAMP3, GPR17, ACKR1, FPR1, ADGRG1, LRP5, MPZL1, AGTR1, DSG2, ADGRG6, IL6ST, CD72, KLRG1, ROBO1, ICOS, PAQR5, HTR7, IGFBP5, TNFRSF13B, PLXNA4, UNC5C, PILRA, CDH3, UNC5D, CDH7, CLEC2D, CXCR2, TREML2, EPHB1, LAG3, SFRP2, ADORA2B, RORA, FGFR2, IL1RAP, TNFRSF9, FLT4, CCR1, CNR2, ITGAL, CCR2, NTRK1, ADORA3, ESR2, CD22, ERBB3, PROCR, TNFRSF13C, ADRB1, SIRPA, PTGFR, PTGDR, NECTIN2, SELL, TLR8, TNFRSF11B, ADGRB3, NOTCH4, LRP8, PTPRD, LILRB1, ERBB2, TNFRSF6B, ERBB4, AXL, AMFR, GJA1, PDGFRA, KLRF1, SCTR, LGR5, PLXNB1, CD6, KIR3DL2, GRM7, NRP1, PTH2R, GALR1, PPARA, ESAM, PTPRS, SLC22A17, TGFBR3, HHIP, PTPRZ1, PPARD, ADORA1, NGFR, KLRC2, EPHB6, KLRC1, NOTCH1, GRIK1, CD36, DRD4, CD200R1, RORB, NOTCH2, KDR, LILRA4, DSC1, FPR3, SPN, CD28, WIF1, SORL1, EPHA5, CD209, CD48, PTPRF, CXCR4, FGFR1, LRP6, TNFRSF1B, PTGER3, DSC2, SFRP5, EGFR, FPR2, PLXNC1, EDNRA, TEK, KIR2DL3, C3AR1, CADM4, CEACAM6, CYSLTR2, NR1H3, DCC, IGFBP1, FGFR4, SIGLEC1, ABCA1, RORC, VLDLR, GPR37, ESR1, CADM3, PAQR7, TNFRSF11A, CD38, CD7, NR3C1, PAQR8, IGF1R, NECTIN1, TNFRSF10D, FGFR3, ADGRL2, CDH6, ROR1, AGRN, MERTK, UNC5A

Column: 41559_2025_2748_MOESM5_ESM.xlsx-M_domestica_disambig_calls-Unnamed_5
Genes (343): IL22, DPEP1, VEGFD, IL36G, SEMA3E, NMU, NTF3, FGF20, IGFBP4, NTS, TNFSF13, CCL28, GDF9, WNT7A, CX3CL1, MLN, TGFB3, SEMA3F, GAS6, WNT16, INHA, GDNF, RSPO4, VEGFB, TPH1, RSPO1, FDX1, CORT, GDF3, WNT5A, RNASET2, PNOC, CCL3L3, APLN, EREG, POMC, HBEGF, HCRT, CCL17, PDGFB, RLN3, BMP5, TNFSF8, TAFA5, GAL, GLS, CCL27, UCN, TSHB, ALDH1A2, APOE, SLC6A4, GIP, WNT7B, WNT4, INHBC, CCL26, IFNK, SST, LEP, VEGFA, TBXAS1, FDXR, IL15, GAST, NXNL1, PMCH, SLC6A12, IL7, AGT, GGT1, SLC18A2, PROC, GHRL, RNLS, CCL21, VEGFC, CBR1, GDF6, DAGLB, C1QL1, SLC6A2, SLC29A3, AGRN, TGM2, GAD2, CSF3, WNT9A, SLC6A8, SHH, GRP, ALDH1A3, GPHA2, THPO, TPO, HSD17B1, EBI3, INHBA, FTL, TGFA, DDC, RLN2, SLC17A7, TAC1, C1QL4, SLC17A8, APOA1, SRD5A1, AGRP, SLC29A4, SLC10A4, C1QL2, TNFSF12, SLC29A1, IL10, TNFSF10, FGF8, NRTN, CCL25, GDF10, NELL2, BMP8A, CCL24, SLC1A6, CXCL11, WNT2B, PTHLH, IGFBP2, SLC6A5, CCL4L2, ADCYAP1, SAA1, RARRES2, IGFBP3, NSMF, SRD5A3, SRD5A2, CYP3A4, ARTN, TYR, FGF5, LCN2, IFNA16, SHMT1, EGF, CCL13, SLC1A7, TNFSF4, KITLG, HSD3B1, CYP21A2, WNT11, SLC1A3, WNT3, GHRH, GPI, PTGES, AKR1B1, IGFBP5, APLP2, SLC6A6, EDN2, RSPO3, PLAU, IL20, FGF6, IL12B, WNT3A, SEMA3C, REN, RBP4, MMP2, TAFA4, IL36B, PDGFA, PDGFC, SULT1C4, CXCL5, BMP10, IL21, CCK, IL18, SPX, IL1B, ANGPT2, GPHB5, INHBB, SLC1A1, ASIP, HDC, CNTF, TAC3, LTC4S, PSAP, PRL, EDN1, IL38, PTGES3, PTGIS, SEMA3A, CGA, NMB, PTN, FGL1, SLC18A1, GAD1, SOSTDC1, PROK1, WNT10A, CXCL16, TGFB1, IFNL3, PENK, CXCL14, ASMT, IL16, IL1A, C1QL3, IL6, BMP15, GDF1, TG, NDP, CCL8, INSL3, SLC1A2, ALOX12, GDF7, IGF1, FGF17, IL27, IL24, CXCL13, AREG, C3, GGT5, BMP2, SULT1C3, WNT6, BMP6, TGFB2, CXCL12, PTGR1, IL5, CCL19, GCG, ALDH1A1, LGALS3, IL12A, LIPA, CXCL8, IL17C, PTPRD, DHRS9, PNMT, BMP7, PTGES2, BMP4, WNT5B, SLC29A2, AKR1D1, WNT2, LTA4H, IL17F, XCL2, PROK2, LIF, FGF10, KISS1, IAPP, PTH, CSF1, MST1, IL36A, FGF3, APOB, HSD17B12, APOA2, IL17A, HEBP1, CXCL9, NT5E, HDGF, SLC6A1, AMH, AVP, FGF1, UBASH3B, PLG, CYP27B1, SLC6A11, TNFSF11, IL19, GLS2, BDNF, TNFSF9, ALOX5, EDN3, SULT2A1, CLU, PYY, CYP19A1, FGF23, CXCL10, FGF7, ALOX5AP, KNG1, GDF5, PDGFD, CYP17A1, SLC17A6, C5, GDF15, CD70, SLC6A9, CYP11A1, IHH, EPO, FGF2, ANGPT1, RSPO2, DBH, SLC6A13, IL34, FDX2, ANXA1, GP1BA, CHAT, PRXL2B, DPEP2, NGF, IL25, FGF9, PGF, TNFSF15, TNFSF14, IGFBP1, CEL, UTS2, ADM2, TNFSF13B, NPB, HGF

Column: 41559_2025_2748_MOESM5_ESM.xlsx-M_domestica_disambig_calls-Unnamed_6
Genes (238): CYP11A1, RSPO4, GAD2, SLC6A12, CGA, PROC, HGF, TNFSF10, EREG, HSD17B1, CXCL11, FGF20, WNT10A, WNT5B, GAS6, SLC6A5, AREG, PTHLH, IL10, TNFSF13, ASMT, WNT9A, IGFBP2, C1QL1, EPO, SLC6A13, RSPO2, TNFSF13B, GPHB5, LTC4S, PLAU, GDF5, RBP4, WNT5A, INHBA, C1QL4, PROK2, IL16, SLC29A4, MST1, LGALS3, GPI, ALOX5AP, UTS2, C1QL2, WNT2B, EDN1, NSMF, IHH, NPB, TGFB1, BMP7, GHRH, DHRS9, IL15, PDGFC, PDGFA, BMP4, PRL, PTGIS, MMP2, FGF7, ANGPT4, SLC29A3, PTPRD, GDF7, CYP27B1, PENK, SLC6A9, APOA2, ANGPT2, POMC, WNT11, VEGFC, CCL21, AGRP, TNFSF8, SEMA3C, PTGES3, RNLS, BMP10, TGFA, TAC1, ALOX5, ALDH1A2, RSPO1, BDNF, IL38, APOA1, IL5, TAC3, SRD5A3, EDN2, UBASH3B, SLC10A4, EGF, BMP2, PRXL2B, PTGR1, SLC1A1, SOSTDC1, PMCH, CHAT, PNOC, DBH, DDC, AKR1D1, FGF6, HCRT, AGT, IL17A, PNMT, C3, WNT16, GAST, ADCYAP1, HBEGF, GCG, PTN, SHMT1, SRD5A2, CXCL14, SLC6A6, TSHB, LIF, SPX, SST, KITLG, RARRES2, DPEP2, APLP2, INHA, WNT2, WNT7A, SLC6A4, CYP19A1, GDF9, UCN, DAGLB, WNT6, GAL, NELL2, SLC18A2, GDF10, SRD5A1, FGF1, SLC6A1, NTF3, ANXA1, WNT3, SEMA3A, CSF3, ANGPT1, SLC1A6, TPH1, LEP, FDX1, C5, PDGFB, NGF, NXNL1, TNFSF12, LTA4H, WNT3A, ASIP, BMP6, SEMA3F, SLC6A11, HEBP1, TPO, GDF6, HSD17B12, GAD1, CNTF, BMP5, TGFB3, AKR1B1, CXCL8, FGF8, CCK, CYP21A2, WNT7B, IGFBP3, FGF3, SLC1A2, TGFB2, SEMA3E, APOE, FDXR, GDF1, SHH, NTS, SLC1A3, IGFBP4, SLC29A2, FGF9, INHBB, GDNF, CEL, TAFA4, ALDH1A3, SLC17A6, DPEP1, TBXAS1, TAFA5, FGL1, ALDH1A1, NDP, HDC, C1QL3, GGT5, CCL19, HDGF, RSPO3, SLC6A2, PROK1, TNFSF11, FGF10, IGF1, TNFSF14, SLC18A1, KISS1, TG, EBI3, PDGFD, VEGFA, INHBC, FGF2, FGF17, IL12B, VEGFD, NRTN, TYR, TGM2, IL20, WNT4, GDF3, IGFBP1

Column: 41559_2025_2748_MOESM5_ESM.xlsx-T_ecaudatus_disambig_calls-Unnamed_5
Genes (174): EGF, WNT7A, HEBP1, C8G, PSAP, KITLG, ZNF444, TAC1, PDGFA, MST1, SLC6A9, BMP10, AVP, PTGES2, FDX1, F2, SLC1A3, APOA2, GGT1, RNLS, IL16, ALB, ANAPC11, AKR1D1, BDNF, TGFB1, SLC18A2, SHMT1, VIP, BMP5, JAK3, SEMA3A, BMP2, AGRN, RBP4, HBEGF, VEGFA, TAFA4, SLC6A1, HSD3B1, PDYN, CSF1, MDK, CX3CL1, EDN3, IGFBP2, PI16, KNG1, CXCL12, DAGLB, APOB, SEMA3C, GTF3C2, GAD2, BST2, SLC10A4, DDC, GAD1, CLN3, PTN, FGF1, MAJIN, TNFSF12, SAA1, POLD4, IL26, CYP17A1, CXCL2, PTGR1, MMP2, SLC1A6, WNT11, VEGFD, APLN, RSPO3, SF3A2, PLG, DPEP1, SLC29A1, HDGF, CYP19A1, APLP2, BMP7, FGF7, FTH1, LTA4H, INHBE, VWF, ADIPOQ, LEP, SLC6A5, SLC18A1, PENK, ANGPT1, PLAU, C5, PTGIS, ANGPT4, PRXL2B, SOAT2, SLC32A1, PNOC, SLC17A6, SLC29A2, ALDH1A2, LRRC61, FGL1, IL34, IL18, FDXR, SULT1E1, DHCR7, DAGLA, SLC5A7, PDGFB, NDP, NELL2, HSD17B12, PROC, C3, TF, REN, TAFA1, CCK, NODAL, GLS2, QRFP, APOA1, SLC6A4, GGT5, TRH, PPIA, TGM2, RSPO2, OBSL1, VEGFB, CLU, HDC, TAC3, SHMT2, GAS6, HFE, C1QL3, ATF7, BMP4, SLC29A3, ADCYAP1, TGFB2, BTC, IGFBP4, GP1BA, CYP11A1, SLC6A11, RNASET2, IL15, ANXA1, IGFBP3, ADM, OSM, ZMYND15, AGT, LIPA, SLC1A2, SLC6A13, AKR1B1, FLT3LG, APOE, SLC6A6, CALCA, STARD3, DPEP2, SLC6A12, IGF2, LGALS3
